Paper: PMC6278114
Source: Rummagene, which extracts columns of genes from supplementary tables. Genes are given as human symbols even where the study used another organism, and not in the table's order.

Column: 12864_2018_5268_MOESM6_ESM.xlsx-lncRNA-Table_S1_The_list_of_reproductive_lncRNA_TUCP_and_target_genes
Caption: shown in Fig. 3b. The most significant signal pathway is steroid biosynthesis (P = 5.1**6**)  Table S1. The list of reproductive lncRNA, TUCP and related genes. (XLSX 15 kb)
Genes (123): AIFM1, APOA1, APOA4, APOA5, AR, ASB10, BCL2, BUD13, CCDC40, CCT2, CNOT10, COL15A1, CPXM2, CREM, CRLF3, CSDE1, DHCR24, DHRS12, DNAJC18, EBP, ELF2, EPB41L5, ETFDH, FAU, FDFT1, FDPS, FEZ1, FMNL2, FUT1, GPANK1, HMGB1, HMGCS1, HOXA3, HOXB6, HSD17B7, IRS2, KDM1A, KTN1, MCM7, MGAT5, MICAL1, MICU2, MLYCD, MRPL33, MSMO1, NCOR1, NSDHL, OTUD7B, PANK1, PLCH1, POGK, PRDM16, PRKX, PRRG4, RNF38, RPL10, RPL12, RPL13A, RPL14, RPL15, RPL18A, RPL19, RPL21, RPL22, RPL23, RPL26, RPL26L1, RPL29, RPL3, RPL31, RPL32, RPL35, RPL36A, RPL36AL, RPL37, RPL4, RPL5, RPL6, RPL8, RPS11, RPS13, RPS14, RPS15, RPS15A, RPS16, RPS17, RPS18, RPS23, RPS24, RPS26, RPS27, RPS27A, RPS3A, RPS6, RPS7, SC5D, SEC22B, SIN3A, SIX5, SMURF2, SQLE, SUPT16H, TAF6, TCEA3, TM7SF2, TRIM56, TXNRD1, UBA52, WRNIP1, ZNF157, ZNF184, ZNF3, ZNF318, ZNF527, ZNF568, ZNF599, ZNF664, ZNF696, ZNF706, ZNF793, ZNF829, ZNF875, ZSCAN21
